Paper: PMC10250919
Source: Rummagene, which extracts columns of genes from supplementary tables. Genes are given as human symbols even where the study used another organism, and not in the table's order.

Column: BLOODA_ADV-2022-008595-mmc2.xlsx-Table_S1-Unnamed_10
Caption: Supplemental Tables
Genes (6): FLT3, CD48, ITGA2B, CD34, IL7R, SLAMF1
